Gene lists read by software from the paper's tables and supplementary files (Rummagene). Names were converted to human gene symbols, whatever the organism studied; row order is not kept.

Genes (16): APC, GSK3B, SMAD4, PPP2CA, MOB1B, WWC1, PALS1, BMPR1A, CTNNA1, FBXW11, PRLR, DLG1, BTRC, LATS1, BMPR2, PATJ
Column: 41419_2025_7547_MOESM1_ESM.pdf-4-PPP2R2A; 41419_2025_7547_MOESM1_ESM.pdf-5-PPP2R2A

Paper: PMC11954952
